Paper: PMC11071663
Gene lists read by software from the paper's tables and supplementary files (Rummagene). Names were converted to human gene symbols, whatever the organism studied; row order is not kept.

Column: Table_1.xlsx-Proteins-Protein
Genes (382): ACTN4, ADA, ADAM23, ADGRE2, AGER, AGRN, AGRP, ALDH3A1, AMBN, AMN, ANGPT1, ANGPTL2, ANGPTL4, ANXA11, AOC1, ARHGEF12, ARNT, ARTN, ATP5IF1, AXIN1, B4GALT1, BACH1, BANK1, BCL2L11, BCR, BID, BSG, BTN2A1, BTN3A2, C1QA, CASP2, CASP8, CCL11, CCL13, CCL17, CCL19, CCL2, CCL20, CCL21, CCL22, CCL23, CCL24, CCL25, CCL26, CCL28, CCL3, CCL4, CCL7, CCN2, CD160, CD200, CD200R1, CD22, CD244, CD274, CD276, CD4, CD40, CD40LG, CD48, CD5, CD58, CD6, CD70, CD79B, CD83, CD84, CD8A, CDCP1, CDON, CDSN, CEACAM21, CEP164, CHRDL1, CKAP4, CLEC4A, CLEC4C, CLEC4D, CLEC4G, CLEC7A, CLIP2, CLSTN2, CNTNAP2, COL9A1, COLEC12, CRELD2, CRHBP, CRIM1, CRKL, CRLF1, CSF1, CSF3, CST5, CST7, CTRC, CTSC, CTSO, CX3CL1, CXADR, CXCL1, CXCL10, CXCL11, CXCL12, CXCL14, CXCL17, CXCL3, CXCL5, CXCL6, CXCL8, CXCL9, DAG1, DAPP1, DBNL, DECR1, DFFA, DGKZ, DNAJA2, DNER, DNPH1, DPP10, EDAR, EGF, EGLN1, EIF4G1, EIF5A, ENAH, ENPP5, ENPP7, EPCAM, EPHA1, EPO, ERBB3, ESM1, F2R, FABP1, FABP9, FASLG, FCAR, FCRL2, FCRL3, FCRL6, FGF19, FGF2, FGF21, FGF5, FIS1, FKBP1B, FLT3LG, FOXO1, FST, FSTL3, FXYD5, GAL, GALNT3, GBP2, GLOD4, GMPR, GOPC, GZMA, GZMB, HCLS1, HEXIM1, HGF, HPCAL1, HSD11B1, HSPA1A, ICA1, ICAM4, IDS, IFNG, IFNGR1, IFNLR1, IKBKG, IL10, IL10RA, IL10RB, IL11, IL12B, IL12RB1, IL13, IL15, IL15RA, IL16, IL17A, IL17C, IL17D, IL17F, IL17RB, IL18, IL18R1, IL1A, IL1B, IL1R2, IL1RN, IL2, IL20, IL20RA, IL22RA1, IL24, IL2RB, IL32, IL33, IL36R, IL3RA, IL4, IL4R, IL5, IL5RA, IL6, IL7, IRAK1, IRAK4, ISM1, ITGA11, ITGA6, ITGB6, ITM2A, JCHAIN, JUN, KITLG, KLRB1, KLRD1, KRT19, KYNU, LAIR1, LAMA4, LAMP3, LAP3, LAT, LGALS4, LGALS9, LGMN, LHPP, LIFR, LILRB4, LRRN1, LSP1, LTA, LTBR, LTO1, LY6D, LY75, LY9, MANF, MAP2K6, MAPK9, MATN2, MEGF10, MEPE, MERTK, METAP1D, MGLL, MGMT, MILR1, MLN, MMP1, MMP10, MPIG6B, MVK, MYO9B, MZB1, NBN, NCF2, NCK2, NCLN, NCR1, NELL2, NFASC, NFATC1, NFATC3, NME3, NPPC, NRTN, NT5C3A, NTF3, NUB1, NUDC, OMD, OSCAR, OSM, PADI2, PAPPA, PARP1, PCDH1, PDGFB, PDLIM7, PGF, PIK3AP1, PKLR, PLA2G4A, PLAUR, PLXNA4, PNLIPRP2, PNPT1, PON3, PPP1R9B, PRDX3, PRDX5, PREB, PRELP, PRKAB1, PRKCQ, PROK1, PRSS8, PSIP1, PSMG3, PSPN, PTH1R, PTPN6, PTPRM, PTX3, RAB37, RAB6A, RABGAP1L, REG4, RGS8, ROBO1, S100A12, SAMD9L, SCG3, SCGB1A1, SCGB3A2, SCGN, SCRN1, SELPLG, SERPINB8, SH2D1A, SHMT1, SIGLEC1, SIGLEC10, SIRPB1, SIT1, SKAP2, SLAMF1, SLAMF7, SLC39A5, SMOC2, SMPDL3A, SPINK4, SPINT2, SPON1, SPRY2, SRPK2, STAMBP, STX8, SULT1A1, SULT2A1, TANK, TBC1D5, TFF2, TGFA, TGFB1, TIMP3, TLR3, TNF, TNFAIP8, TNFRSF11A, TNFRSF11B, TNFRSF13B, TNFRSF13C, TNFRSF14, TNFRSF4, TNFRSF9, TNFSF10, TNFSF11, TNFSF12, TNFSF13, TNFSF14, TPP1, TPSAB1, TPT1, TRAF2, TREM2, TRIM21, TRIM5, VASH1, VEGFA, VEGFD, WAS, WFIKKN2, WNT9A, YTHDF3

Column: Table_5.xlsx-DEGs-Gene
Genes (27): APLP2, AREG, BCL7A, CD69, CD83, CRIP1, EGR1, FCER2, FOS, GPR183, HBA1, HBA2, HBB, IL4R, IL7R, ITGB1, LGALS1, LYZ, MARCKS, NRGN, PLPP5, PPBP, PTGDS, S100A6, S100B, TCL1A, YBX3
